Paper: PMC8546056
Source: Rummagene, which extracts columns of genes from supplementary tables. Genes are given as human symbols even where the study used another organism, and not in the table's order.

Column: 41467_2021_26409_MOESM2_ESM.xlsx-Figure_2D-Unnamed_23
Genes (10): KLK14, KLK5, KLK6, TMPRSS11A, TMPRSS11D, TMPRSS11F, TMPRSS13, TMPRSS2, TMPRSS4, TMPRSS6
